Paper: PMC10626058
Source: Rummagene, which extracts columns of genes from supplementary tables. Genes are given as human symbols even where the study used another organism, and not in the table's order.

Column: mmc5.xlsx-HPV16_NGS_soft-clip_reads_2-Unnamed_1; mmc5.xlsx-HPV16_NGS_soft-clip_reads_2-Unnamed_5
Caption: Supplementary Table S4Co-occurrence relationship of high-frequency integration genes for Type 1 genotype with the criteria of soft-clip read ≥ 3
Genes (19): MDGA2 FHIT SMARCA2 PROS1 NCKAP5 MACROD2 NRG1 ZNF804B STS ZC3H12B CDH13 DLGAP1 ZC4H2 PDE4D RAD51B LRP1B ERBB2 VMP1 KLF5

Column: mmc5.xlsx-EBV_Type1_NGS_soft-clip_reads_3-Unnamed_1; mmc5.xlsx-EBV_Type1_NGS_soft-clip_reads_3-Unnamed_4
Caption: Supplementary Table S4Co-occurrence relationship of high-frequency integration genes for Type 1 genotype with the criteria of soft-clip read ≥ 3
Genes (7): THAP4 ALX1 RASSF9 TAF6 FNDC3B SGK1 GFI1B

Column: mmc3.xlsx-HPV16_NGS_soft-clip_reads_3-Unnamed_1; mmc3.xlsx-HPV16_NGS_soft-clip_reads_3-Unnamed_4
Caption: Supplementary Table S2Co-occurrence relationship of high-frequency integration genes for HPV16 with soft-clip read ≥ 3 and integrated samples ≥ 10
Genes (34): ERBB2 SLC38A4 KLF5 ODAD2 VMP1 FHIT MDGA2 ZC4H2 WNT4 KCNJ6 NRG1 SUPT20HL2 ANKH IFT74 RGS6 SUPT20HL1 NCKAP5 SEMA5A SGCZ HTR1A ZC3H12B RIMS1 AMIGO2 MPRIP CCL1 USP4 FAM8A1 DLGAP1 MYC SLC35F1 ARFGAP2 FAT3 MBD5 PLCG2
